Gene lists read by software from the paper's tables and supplementary files (Rummagene). Names were converted to human gene symbols, whatever the organism studied; row order is not kept.

Genes (6): BUB1 DUSP2 KCND2 PLK1 SGO1 SGO2
Column: main.nxml--Gene_ID
Caption: Suisse using a LightCycler 96 Real-Time PCR system (Roche). Transcripts were normalized to GAPDH (**Table 9**)  Primers List for Reverse-Transcription PCR ValidationsBUB1DUSP2KCND2PLK1SGO1SGO2

Genes (786): ABCC9 ABCD3 ABCD4 ABHD12 ABLIM3 ACAN ACOT11 ACOX2 ACTG1 ACTL10 ACTN4 ADAM33 ADAMTS12 ADAMTSL1 ADAP1 ADM ADRB1 ADRM1 AEN AFAP1L2 AGFG1 ALDH1B1 ALK ALKBH3 AMPH ANG ANGPT1 ANGPTL7 ANKFN1 ANKRD11 ANKS1B ANO4 AOPEP AP3D1 AP4B1 APEH AQP10 ARHGAP22 ARHGAP28 ARHGAP4 ARHGAP44 ARHGDIB ARHGEF18 ARID1A ARL17A ARL2 ARL4D ARL6IP1 ARL8B ARMC9 ARRDC4 ARSJ ASCC3 ASIC2 ATAD3B ATL2 ATOH7 ATOX1 ATP12A ATP13A1 ATP5PD ATP6V0A4 AVL9 BACC1 BBC3 BBX BCAR1 BCL11B BCLAF3 BCOR BDP1 BEGAIN BICD1 BICD2 BICRA BIN1 BLVRB BMAL1 BMP4 BMP8A BOLA3 BTN3A2 BTRC C16orf95 C19orf81 C1QTNF2 C1QTNF7 C1orf159 C2CD2 C9orf152 C9orf40 CAB39 CACFD1 CACNG4 CACUL1 CALM1 CAMKK1 CANX CAPRIN2 CAPZB CBR1 CCDC180 CCDC188 CCDC47 CCDC81 CCND1 CCNJ CCNL1 CD68 CD82 CDC42EP4 CDK11A CDK5RAP3 CDKN2AIP CELSR3 CENPX CEP131 CEP192 CGRRF1 CHRAC1 CHRDL1 CHRM3 CHRM4 CHST11 CIAO1 CIC CIRBP CLEC16A CLEC2L CLEC3B CLEC6A CLIC2 CLIC6 CLMN CLNK CNDP1 CNIH3 CNST CNTN6 COA5 COL27A1 COMMD5 COQ8A CPEB4 CPLX1 CPN2 CPPED1 CRACR2A CREB3L1 CRHBP CRNN CROCC CSE1L CSNK2A3 CTBP2 CTDSP1 CTH CTNNBIP1 CTNS CTSC CUL1 CYB561A3 CYB5D1 CYP1B1 DAAM1 DAAM2 DAB2IP DACT3 DAP DAPK3 DBNDD2 DCLK1 DCP2 DCSTAMP DEAF1 DEFB112 DENR DEXI DGAT1 DGKE DHFR2 DHRS3 DHX35 DIP2C DLC1 DLGAP1 DNAH11 DNASE1L3 DOC2B DOCK9 DOLPP1 DOP1B DTWD1 DTX2 DUT DVL1 E2F3 EBLN2 ECHDC2 EDARADD EDF1 EEPD1 EFEMP1 EGR1 EHD1 ELOVL5 ELP5 ENPP2 EP400 ERCC2 ERCC6L2 ERG28 ERMN ERV3-1 ESPNL ESRP2 EVC2 EVI5L EZR F13A1 FAM110A FAM117A FAM90A1 FAR2 FASN FAT3 FBF1 FBRS FBXO25 FBXO27 FBXO32 FCGR2A FCRL5 FCRLB FGF16 FKBP2 FLNA FLYWCH1 FN1 FN3KRP FNTA FOSL1 FOSL2 FOXI1 FOXK2 FOXO3 FOXS1 FPR1 FRG1 FRMD1 FRMD4B FSCN1 FSTL5 FZD1 G6PC2 GABBR2 GALNTL6 GAS7 GBP6 GCNT2 GCSH GDE1 GDNF GDPD4 GFI1 GHR GJB7 GLG1 GML GNA13 GNG4 GNGT2 GOLGA4 GOLGA6L2 GOT1 GPAA1 GPIHBP1 GPRIN2 GPSM2 GRAMD2B GRAPL GRIN2A GSDMC GSE1 GTF2IRD2B GUCY1A1 GULP1 H2AX H3-3A HABP4 HADH HAGH HAPSTR1 HHAT HLA-A HLA-E HMGB4 HMGCR HNMT HNRNPAB HNRNPCL1 HNRNPR HOMEZ HOXD11 HPCAL1 HS3ST2 HSD11B1 HSD17B8 HSPA12A HSPB7 HTR5A HTRA3 HTT IDE IFT25 IGIP IGSF21 IGSF5 IGSF9B IL16 ING5 INPPL1 INSIG2 IRAK2 IRF2 IRX2 ISCA2 ISG20 ITGB5 IVD IZUMO4 JADE2 KANSL1 KANSL2 KAZN KCNG1 KCNJ8 KCNK2 KCTD6 KDM6B KIAA1549 KIF1C KIRREL1 KLHL29 KLHL32 KLHL35 KMT2B KMT5A KMT5B KPNA3 KPNB1 KRABD3 KRTAP5-6 KY LANCL2 LAPTM5 LARGE1 LCN12 LIG3 LINGO1 LIPC LMF1 LMF2 LOC391322 LPCAT3 LRCH1 LRCOL1 LRIG1 LRP5 LRRC37A3 LRRC45 LRRC4C LRRTM3 LSM14A LUC7L MAD1L1 MAGI2 MAMDC2 MAMSTR MAP2K3 MAP2K4 MAP3K10 MAP3K4 MAP4 MAST2 MAVS MCAM MCUR1 MEAK7 MFSD11 MGMT MGST1 MICAL2 MIIP MITF MKI67 MKNK2 MLIP MNT MPEG1 MPV17L2 MRGBP MRPL46 MRPS26 MRPS27 MRTFA MT1HL1 MTHFD2 MTM1 MTMR6 MTNR1B MTR MTSS2 MTURN MXRA7 MYADM MYH10 MYH9 MYLK4 MYO18A MYO9B MYOD1 MZF1 NANOS1 NARF NAT9 NCAPG2 NCOA4 NDE1 NDEL1 NEIL2 NEURL2 NFE2L1 NFIC NHERF2 NID2 NINJ1 NKAIN1 NMT2 NNMT NOP14 NOP56 NOTCH2 NPRL3 NPY4R2 NQO1 NR1D2 NR2F2 NSD1 NSFL1C NT5DC2 NTRK3 NXNL2 OCEL1 ODAD1 OLIG3 OR1F1 OR1J1 OR1M1 OR4C46 OR4F3 OR51F2 OR6S1 ORM1 OSBPL10 OSBPL2 OTUB1 OTULIN OXTR PAPOLA PARVB PAX8 PCM1 PCSK6 PDCL3 PDE11A PDE6G PDE6H PDE8B PDGFRA PDGFRL PDIA6 PDK1 PDLIM7 PDP2 PDZD2 PDZD8 PDZRN3 PDZRN4 PENK PER1 PFKP PGBD2 PGK1 PHKG2 PHLDB2 PIDD1 PIGW PIMREG PITPNC1 PITRM1 PJA2 PKP3 PLCXD3 PLPP2 PLXNA1 PNOC POC1B POFUT2 POFUT4 POLR2J2 POLR3E POLR3K POMZP3 POU5F1 PPIF PPP1R16A PPP1R3B PPP1R3C PRDM8 PRELID3B PRKAG3 PRMT2 PRMT6 PRMT7 PROCA1 PRRX1 PSAPL1 PSMD1 PSMD12 PTBP1 PTPMT1 PTPN1 PTPRG PTTG1 PUF60 PYCR2 RAB10 RAB11B RAB11FIP4 RAB33B RAB40A RAB40B RAB40C RAB8A RABAC1 RABEP2 RABL2A RAD21L1 RAI14 RALBP1 RANBP2 RAPGEF2 RASGRP3 RBM18 RBM19 RBM38 RBM44 RBMS1 REXO4 RGS12 RHOB RHOJ RILP RIMS1 RIOK1 RIPK4 RIPOR2 RNF103 RNF14 RNF144B RNF157 RNF7 ROPN1B RORA RP1L1 RPH3A RPL34 RPL36 RPL38 RPP21 RPRM RSBN1L RUNX3 SAR1A SCAMP5 SCAND1 SCAND3 SCIN SCN7A SCN9A SCP2D1 SCRG1 SDC4 SENP3 SERPING1 SF3A3 SFN SFRP4 SGCD SGMS1 SH2B2 SH2D3C SLAMF8 SLC15A4 SLC1A3 SLC22A16 SLC24A3 SLC28A1 SLC2A14 SLC2A9 SLC33A2 SLC35E2B SLC36A1 SLC36A4 SLC66A3 SLC6A19 SLFNL1 SMAD2 SMAD6 SMAD7 SMG1 SMURF1 SMURF2 SMYD5 SNCG SNPH SNX10 SOCS1 SOX5 SPAG7 SPDYE5 SPRED2 SPRING1 SPX SSUH2 STAU1 STEAP3 STK35 STRADA STX12 STX1B SULT1C2 SULT2A1 SUSD1 SUZ12 SYT1 TACR1 TAF1L TAFA5 TALDO1 TARDBP TAS2R41 TAX1BP3 TBL1X TBL3 TBX3 TBX5 TEAD1 TECR TEDC2 TENM3 TET2 TFAP2A TFAP2C TGFBI TGFBR1 THAP3 THOC6 THSD4 TLCD2 TLK2 TLN2 TM4SF4 TMBIM1 TMC5 TMEM129 TMEM141 TMEM143 TMEM18 TMEM43 TMEM52B TMEM53 TMPRSS5 TNFSF10 TNPO1 TNRC6C TNS1 TOMM40 TOP2B TPD52L2 TPM1 TPM4 TPO TPRG1L TRAF7 TRAK1 TRAK2 TRAPPC11 TRAPPC6A TRIM35 TRIM42 TRIM43B TRIM55 TRIM62 TRIO TRMT11 TRMT112 TRMT9B TRPC5OS TSEN34 TSPAN18 TUBB3 TUBD1 TUSC3 TXLNA TXNDC11 TXNDC8 TXNL4A UBALD2 UBE2M UBE2S UBE2T UCK2 UGGT2 UHRF1 UNC5B UPF3A USB1 USP11 USP17L10 USP24 USP32 USP47 VAPB VASH2 VASN VDR VPS28 VPS36 VSIG10L WASF3 WASHC2A WASHC4 WRAP73 WWTR1 XCR1 XIRP2 XPO4 YJU2B YWHAZ ZBTB18 ZBTB7C ZDHHC15 ZFYVE28 ZMIZ1 ZMYM2 ZNF142 ZNF213 ZNF23 ZNF282 ZNF322 ZNF331 ZNF333 ZNF420 ZNF429 ZNF471 ZNF492 ZNF496 ZNF543 ZNF547 ZNF549 ZNF568 ZNF583 ZNF584 ZNF629 ZNF680 ZNF691 ZNF7 ZNF705B ZNF718 ZNF766 ZNF783 ZNG1A ZNRF3 ZYX
Column: mmc7.xlsx-Tn5_peaks_CAID_p8-Unnamed_5
Caption: Supplementary Table S7

Genes (1071): AAGAB ABCA8 ABCC9 ABCD4 ABCG1 ABHD11 ABHD5 ABLIM1 ABLIM3 ABTB2 ACAA2 ACKR2 ACOX2 ACP3 ACSL5 ACTR3B ADAM11 ADAM17 ADAM33 ADAM8 ADAMTS10 ADAMTSL1 ADIPOR1 AFF1 AFF3 AGAP1 AGFG1 AGTRAP AK9 AKAP13 AKAP6 AKR1C3 ALK ALKAL2 ALKBH3 ALOX12 ALOXE3 ALS2CL ALX4 AMOTL1 ANAPC11 ANGPTL7 ANKDD1A ANKRD11 ANKRD36 ANKS1B ANO3 ANO4 ANXA5 ANXA8 AP1S1 APAF1 AQP6 ARFGAP1 ARHGAP24 ARHGAP32 ARHGAP44 ARHGEF10L ARHGEF5 ARL17A ARSB ARSD ART5 ARTN ASAP1 ASAP3 ATG14 ATIC ATL2 ATP10A ATP12A ATP2B4 ATP6V0A2 ATP6V0A4 ATP6V0D2 ATP8B3 ATXN2L B3GNT7 BANK1 BATF3 BCAS1 BCL3 BCL7B BDH1 BEGAIN BFSP2 BLM BMF BMP2K BMP3 BST1 BTRC C16orf86 C17orf75 C18orf54 C1QTNF9B C1orf146 C1orf198 C1orf87 C22orf31 C2CD2 C2orf76 C6 C6orf89 C9orf85 CA1 CA12 CACNA2D2 CACNB4 CACNG4 CADM3 CALCR CALHM3 CAMK1G CAPRIN1 CARD18 CASP8AP2 CAST CAV3 CBFA2T3 CC2D2A CCDC33 CCDC81 CCDC85C CCK CCL7 CCM2 CCN6 CCNL1 CD47 CD68 CD7 CD9 CD99L2 CDC42EP4 CDC50B CDC7 CDH15 CDK5R2 CDV3 CDYL CEBPD CEBPG CEMIP CEPT1 CERS6 CFHR4 CGGBP1 CHAC1 CHD1 CHD5 CHD9 CHL1 CHP1 CHRDL1 CHRNA1 CHRNA2 CHST11 CHST3 CIBAR2 CIITA CITED4 CKB CLDN14 CLDN22 CLEC2L CLIC5 CLMP CLN8 CLNK CLSTN2 CMAS CMTM8 CNGA2 CNIH3 CNOT1 CNTN6 COA5 COL14A1 COL15A1 COL18A1 COL4A4 COL6A1 COL6A5 COL7A1 COMP COP1 CORO1C CORO2B CORO7 CPEB4 CPLANE1 CPLANE2 CPXM2 CR1 CRHBP CRIP2 CRYBA2 CSF1R CSGALNACT1 CSNK2A3 CSPG4 CSRP1 CSRP2 CTBP2 CTDSPL CTNNBIP1 CTSC CTTN CTTNBP2NL CTU2 CUL1 CXCL1 CXXC4 CYB561 CYB561A3 CYFIP1 CYP1B1 CYP27C1 CYP2J2 CYP2W1 CYP4V2 DAAM1 DAAM2 DAB2 DAP DAPK2 DBI DCLK1 DCP2 DCSTAMP DEGS2 DENND11 DENND1B DENND2D DENR DEPDC1B DERL1 DHRS3 DHRS9 DIO3 DIP2C DIS3 DLG2 DLK1 DLX5 DMAP1 DMRTB1 DNAJB1 DNAJB12 DNAJB6 DNAJC1 DNAJC25-GNG10 DNAJC6 DNASE1L3 DNTT DOC2B DOCK9 DOK7 DPT DRC2 DRD2 DTNA DTX2 DUSP5 DUSP7 DUT E2F2 EBLN2 ECSCR EDARADD EDEM1 EFCC1 EFEMP1 EFNB2 EFR3A EIF2B2 EIF3E EIPR1 ELN ELOVL7 EMILIN2 EMX2 ENAM ENGASE EP300 EPB41L3 EPDR1 EPHB1 EPHB2 EPOR ERAP1 ERMN EVC2 EXOSC9 EXT1 EYA2 F10 F2R FA2H FAAP100 FAAP20 FABP2 FAF2 FAM110A FAM174A FAM174C FAT3 FBRSL1 FBXL14 FBXO15 FBXO32 FBXO8 FBXW8 FCGR3B FGF18 FHIT FIBCD1 FLNB FLRT2 FLRT3 FN1 FNBP1 FNDC8 FOS FOXD3 FOXE1 FOXI1 FOXN3 FOXS1 FREM2 FRG2 FRG2C FRMD1 FRMD3 FRMD4B FSTL5 FXYD4 FZD1 FZD4 G6PC2 GAB4 GADD45A GALM GALNT10 GALNT3 GALNT9 GALNTL6 GARIN4 GATA3 GBP6 GBX2 GCAT GCNT2 GFI1 GGH GINS2 GLI2 GLIS1 GNAI2 GNB2 GNG11 GNL2 GOLIM4 GOSR2 GPAT2 GPC6 GPIHBP1 GPM6A GPR20 GPR37 GPR62 GPRIN2 GPS1 GPX6 GRAP GRB14 GREM1 GREM2 GRHL1 GRIN2A GRP GSDMC GSDMD GSE1 GSTO2 GSTT1 GUCY1B1 GZMB H3-3A HADH HAO2 HAS1 HAS2 HDDC2 HECTD4 HEG1 HHEX HHLA1 HINT3 HLA-A HLF HMGCS2 HMGN3 HNMT HNRNPCL1 HOXD11 HRNR HS6ST1 HSPA12A HSPB1 HTR5A HTRA1 HTRA3 IAH1 IFT70A IGF2 IGF2BP2 IGF2R IGFBP3 IGSF6 IGSF9B IL10 IL17B IL17RE IL7 INF2 ING2 INSC INSIG2 INTS8 IQCJ IQSEC1 IRF2 IRF2BPL IRF8 ISCA2 ISG20 ISL2 ISLR2 ITCH ITGA2 ITGA8 ITGB2 ITSN2 JAG1 JUN KATNAL1 KAZN KCNA10 KCNA5 KCNJ18 KCNJ8 KCNMA1 KCNN2 KCTD12 KDM4B KHDRBS3 KIAA1549L KIAA1671 KIF16B KIF2A KIF6 KIRREL1 KIRREL3 KLF10 KLF11 KLF2 KLF9 KLHL29 KLHL35 KPNA7 KRABD3 KRT75 KSR1 KY LACTB2 LAMB3 LAPTM4A LAPTM5 LBH LCA5 LCN1 LEUTX LFNG LHPP LIMD1 LINGO1 LIPC LMAN1L LMCD1 LOC102724428 LOC102724594 LOC391322 LOC728392 LOXL1 LOXL4 LPAR1 LPIN1 LRCOL1 LRFN5 LRIG1 LRP6 LRP8 LRRC15 LRRC2 LRRC32 LRRC40 LRRC4C LSM6 LTBP1 LTBP2 LY75-CD302 LZTS1 MAB21L3 MACROD2 MAD2L1 MAGEA4 MAMDC2 MANBAL MAP3K8 MAP4K3 MAP6D1 MAP7D3 MAPK10 MARCKSL1 MAST2 MAST4 MBOAT2 MCF2L MCHR1 MDFIC ME2 MED15 MELTF MERTK MET METTL14 MEX3C MFAP3 MFAP3L MFSD6 MGAT5 MGLL MGST1 MID1 MIDEAS MIPOL1 MLIP MMEL1 MMP17 MMP23B MNMIP1 MNS1 MOGAT1 MPDZ MROH2B MRPL37 MRPS14 MRPS24 MRTFA MSGN1 MSI1 MT1X MTBP MTNR1B MUC17 MUC5AC MXRA7 MYCBP2 MYF5 MYH9 MYL10 MYL12A MYLK MYLK4 MYO15B MYO18A MYO18B MYO1E MYO3B MYOCD MYOF MYRIP MYSM1 N4BP1 N4BP3 NAA20 NALF1 NAPEPLD NARS2 NAV2 NDFIP1 NDFIP2 NDRG1 NDST1 NDUFA6 NDUFB4 NEBL NEK10 NELFE NFATC1 NFATC3 NHSL1 NICOL1 NID2 NKD1 NME5 NME6 NMT2 NNMT NOC4L NOMO2 NPAS2 NQO2 NR2E3 NRDC NTNG2 NTSR1 NUDT7 NUP50 OBP2B OCM2 ODC1 ODF1 ODF2 OLFM1 OLFML3 OLIG3 ONECUT2 OPTC OR10A6 OR10J5 OR13A1 OR1J1 OR2F2 OR4B1 OR4F3 OR51B6 OR51V1 OR56B1 OR6V1 ORAI1 ORM1 OSBPL10 OSBPL3 OSR2 OXCT1 OXER1 OXNAD1 P2RY12 PAG1 PALLD PANX1 PAPPA2 PARVB PAX4 PAX8 PAXX PBOV1 PCBP3 PCDHAC1 PCOLCE2 PCSK6 PCSK7 PDCD4 PDE10A PDE11A PDE3B PDE4B PDE4D PDE5A PDGFRL PDIA6 PDLIM1 PDXK PDZD8 PDZRN3 PEAK1 PENK PERM1 PFDN1 PFKL PGBD2 PGM1 PGM3 PGM5 PHACTR3 PHC3 PHF1 PHYHIPL PIK3C2B PISD PITPNC1 PJA2 PKD2 PKN2 PKNOX2 PKP1 PKP3 PLAC8 PLCE1 PLCXD3 PLEK PLEKHA3 PLEKHA6 PLEKHM3 PLEKHO2 PLSCR2 PLXNA1 PMFBP1 PNMA2 PODXL POFUT2 POLR1D POLR2B POLR2J POLR2J2 POLR2L POLR3B POMZP3 PON1 POP4 POU5F1B PPARGC1A PPFIBP2 PPIF PPP1R3C PPP1R3G PPP4R3A PRCP PREX1 PRKD2 PRKG1 PRKG2 PRLH PRMT8 PROS1 PRR16 PRR23E PRRC2C PRRT3 PRSS16 PRSS22 PRUNE2 PSAP PSMD5 PSMD8 PTCH1 PTHLH PTK2 PTMA PTPN12 PTPN14 PTPRC PTPRE PTPRF PTPRU PTTG1IP PWP2 PYGL QRFP R3HCC1 RAB20 RAB38 RAB40A RAB4A RABGAP1L RABL2A RAC2 RAF1 RAI14 RALGDS RANBP3L RANBP9 RAPH1 RARB RASA3 RASAL2 RASGEF1C RASGRP3 RASL10B RBFOX1 RBM19 RCOR1 RCSD1 RECK RETREG1 RFC2 RFLNA RFPL4B RFTN2 RFXAP RGS2 RHOB RIMKLB RIOK1 RLIM RNASEL RNF11 RNF144B RNF207 RNF224 ROBO1 RPH3A RPL34 RPLP2 RPS21 RPS6KA1 RPS6KA2 RTL9 RTP1 RUMY4 RUNX3 RWDD4 RXRA S100G S100PBP SAMD9 SAMTOR SAXO4 SBNO2 SCAND3 SCARA3 SCHIP1 SCML4 SCN7A SCN9A SCOC SCYL1 SEC11C SEC14L1 SEC16B SERINC2 SERPINB8 SETD3 SETD9 SFMBT1 SFT2D1 SGMS1 SH2B2 SH2D3C SH3BP5 SH3PXD2A SH3TC1 SHANK2 SHISA9 SHTN1 SIAH1 SLAMF8 SLC15A4 SLC19A1 SLC1A3 SLC22A1 SLC25A29 SLC25A37 SLC25A47 SLC28A3 SLC2A9 SLC30A8 SLC36A1 SLC36A4 SLC37A3 SLC39A8 SLC45A4 SLC4A1 SLC6A12 SLC6A19 SLC6A2 SLC6A6 SLC6A7 SLC8A1 SLC9C1 SLFNL1 SLIT3 SMAD3 SMAD9 SMARCA2 SMO SMPDL3A SNCG SND1 SNRK SNTN SOCS5 SORBS2 SOWAHB SOX13 SOX9 SP110 SPACDR SPATA16 SPATA2L SPATA4 SPATA6 SPATA9 SPMIP6 SPRED2 SPTLC3 SRI SSUH2 ST13 ST6GALNAC5 STAP2 STK11 STK17B STOM STRA6 STRN STX18 SULF2 SULT1C2 SULT2A1 SURF1 SYNPO SYNPR TAB1 TACC2 TACR1 TACR2 TAFA5 TANC1 TAX1BP1 TBC1D1 TBC1D3C TBX15 TBX5 TBXAS1 TCF7L1 TCP11L2 TCTA TENM3 TENM4 TENT5C TFAP2C TFDP2 TFEC TGFB2 TGFBR1 THBS2 TIAM2 TIMP4 TINAG TK1 TLE1 TM4SF1 TM4SF20 TM9SF3 TMEM119 TMEM120B TMEM18 TMEM204 TMEM208 TMEM213 TMEM255B TMEM52 TMEM53 TMEM64 TMPRSS11A TMPRSS11B TMPRSS5 TMSB4X TNS1 TNS3 TOP1 TOP2B TOR3A TP53INP1 TPRG1 TRAPPC11 TRIB2 TRIM27 TRIM42 TRIOBP TRPV4 TSGA10 TSHZ3 TSPAN14 TSPAN18 TSPYL2 TSPYL5 TTN TUBA1C TUBA3E TUBB4B TUSC3 TUT7 TXK TYW3 UBAC1 UBE2E2 UBE2I UBE4B UBTF UBXN4 UCK2 UCP2 UMODL1 UNC5B UPK3B USP14 USP17L10 USP47 VAC14 VAMP4 VANGL1 VAPB VAV3 VGLL3 VIPR1 VWA3B VWA5B1 VWCE VWDE WASF3 WDR20 WFDC10A WNT10A WNT2 WNT7B XAGE2 XCL1 XCR1 XIRP2 XKR6 XRCC2 YAE1 YJU2B YTHDC1 YWHAZ ZBTB20 ZBTB24 ZBTB38 ZBTB43 ZBTB49 ZCCHC24 ZDHHC12 ZDHHC7 ZFAND5 ZFP36L2 ZMIZ1 ZMYND10 ZNF184 ZNF214 ZNF248 ZNF257 ZNF281 ZNF287 ZNF322 ZNF337 ZNF383 ZNF385B ZNF429 ZNF483 ZNF485 ZNF501 ZNF540 ZNF592 ZNF644 ZNF680 ZNF705B ZNF730 ZNF732 ZNF774 ZNG1A ZRANB2 ZSCAN30 ZSWIM4 ZXDC ZYG11A ZYX
Column: mmc7.xlsx-Tn5_peaks_CAID_p14-Unnamed_5
Caption: Supplementary Table S7

Genes (106): ACAT1 ACAT2 ACTN1 ACTR3 ADH5 AHNAK ALDH1A1 ANXA5 ARHGAP1 ARHGDIA ARL6IP5 ATP5PD CALD1 CAPG CAPNS1 CAT CD44 COL12A1 COL1A1 COL1A2 COL6A1 COL6A2 COL6A3 CSRP1 EIF4G1 ENO1 FBLN2 FKBP10 FLII FLNB FN1 GLS H1-2 HARS1 HMGA1 HMOX1 HNRNPA2B1 HNRNPC HSP90AA1 HYOU1 IQSEC1 ITGB1 KPNA2 KRT1 KRT10 KRT9 LAMB1 LMNA LPXN LRPPRC MAP1B MSN MVP MYH10 MYH9 MYL6 MYOF NAGK NAP1L1 NDUFV3 NES NPM1 P4HA2 PDLIM1 PGK1 PITRM1 PLEC PRDX6 PROS1 PTMA PYGB RAD23B RBX1 RCN1 RCN3 RNH1 RPL13A RPL17 RPL23A RPL6 RPS12 RPS5 S100A10 S100A13 S100A4 S100A6 SDHB SEPTIN11 SERPINH1 SLC16A1 SLC25A11 SLC25A5 SPTBN1 SRP68 STT3B TAGLN TCIRG1 TMSB10 TNPO1 TOR1AIP2 TPM1 TPM2 TPM4 UGP2 VAT1 YWHAB
Column: mmc3.xlsx-SILAC_CAID_p8-Supplementary_figure_3_1_List_of_differentially_expressed_proteins_in_CAID_patient_s_dermal_fibroblasts_at_early_p8_passage
Caption: Supplementary Table S3

Genes (132): ACIN1 ACTB ACTN1 ACTN4 ACTR3 ADIRF AKAP12 ALDH1A1 ALDH1B1 ANXA5 APEX1 ARHGDIA ARPC2 ASPH ATP5F1B BAG3 BASP1 CACYBP CALD1 CAPG CCT4 CDV3 CHORDC1 CLCC1 COL1A1 COL5A1 COL6A1 COPS7A CSPG4 CSRP1 CSRP2 CTNNA2 CTNND1 DDX18 DPYSL2 DSP DST EHD2 EIF2S1 EIF3A EIF3G EIF4E EMD ENO1 FBLN2 FKBP10 FKBP11 FLNA FN1 GANAB GLS H1-2 H4C1 HNRNPA3 HSPG2 IARS1 ILF3 IMMT IQGAP1 KRT1 KRT10 KRT19 KTN1 LDHA LMAN1 LMO7 LRPPRC MAP1A MAP1B MARCKS MPRIP MYH10 MYH9 MYLK MYOF NANS NEDD8 NES NT5E NUCLEOLIN PAICS PCBP1 PCBP2 PCNA PDCD11 PDCD6IP PDHA1 PDLIM1 PLEC PMVK PPA2 PPIB PRDX6 PROS1 PSMD6 PTBP1 PTRHD1 RAD23A RNH1 ROCK1 RPL6 RPL8 RPS11 RTN3 S100A10 S100A13 S100A6 SEC22B SEC61A1 SERPINH1 SH3GL1 SH3KBP1 SLC1A5 SLC25A11 SPARC SRSF2 STRAP SUN2 TAGLN TGM2 THBS1 TMSB10 TMSB4X TNPO1 TPM1 TPM2 TPM4 TRIM25 TUBA1C VAT1 VIM ZYX
Column: mmc3.xlsx-SILAC_CAID_p14-Supplementary_figure_3_2_List_of_differentially_expressed_proteins_in_CAID_patient_s_dermal_fibroblasts_at_early_p14_passage
Caption: Supplementary Table S3

Paper: PMC6369230
